Gene lists read by software from the paper's tables and supplementary files (Rummagene). Names were converted to human gene symbols, whatever the organism studied; row order is not kept.

Genes (10): TLR1 TLR10 TLR2 TLR3 TLR4 TLR5 TLR6 TLR7 TLR8 TLR9
Column: MI2010-976024.nxml--TLRs
Caption: and they represent a primitive host defense mechanism against microorganisms [8–11]. As shown in **Table 1**  Human TLRs and their cognate ligandsTLR1TLR2TLR3TLR4TLR5TLR6TLR7TLR8TLR9TLR10

Paper: PMC2853082
